Paper: PMC13361604
Gene lists read by software from the paper's tables and supplementary files (Rummagene). Names were converted to human gene symbols, whatever the organism studied; row order is not kept.

Column: 12014_2026_9599_MOESM4_ESM.xlsx-VTGs_Set-Gene
Genes (2124): AACS AADAT AAK1 AARD AASS ABCA1 ABCA12 ABCA13 ABCB9 ABCD3 ABCG1 ABCG8 ABHD14A ABHD14A-ACY1 ABHD17A ABHD3 ABHD5 ABHD6 ABI2 ABL2 ABT1 ABTB2 ACAA1 ACAP2 ACBD4 ACBD5 ACBD7 ACE ACHE ACKR2 ACKR3 ACKR4 ACOT8 ACOX1 ACOX2 ACOX3 ACRBP ACSBG1 ACSL3 ACSM5 ACSS2 ACTR10 ADAM10 ADAM15 ADAM19 ADAM32 ADAM9 ADAMTS13 ADAMTS19 ADAMTS2 ADAMTS7 ADAMTS9 ADAMTSL1 ADAMTSL2 ADAMTSL3 ADCYAP1R1 ADGRE2 ADGRG5 ADGRV1 ADHFE1 ADRA1A ADRA2B AEBP1 AFTPH AGFG1 AGK AGMO AGPAT4 AGPS AGR3 AGTPBP1 AGTR1 AGTRAP AGXT AIFM2 AKAP7 AKAP9 AKT2 ALDH1B1 ALDH3A1 ALDOC ALG13 ALOX12 AMACR AMBN AMBP AMBRA1 AMER1 AMH AMHR2 ANAPC1 ANAPC15 ANGPTL4 ANKFY1 ANKRD13B ANKRD2 ANKRD26 ANKRD39 ANKRD6 ANKS1B ANO10 ANTXR1 ANXA10 AOAH AP1B1 AP1G1 AP1M2 AP1S1 AP1S2 AP1S3 AP2A1 AP2A2 AP2B1 AP3S1 AP3S2 AP4B1 AP4S1 AP5B1 APBA3 APEX2 APLP2 APOA1 APOA4 APOB APOE APOL4 APP AQP10 AQP11 ARAP1 ARC ARCN1 ARFGAP1 ARFGEF2 ARFIP1 ARHGAP1 ARHGAP11B ARHGAP15 ARHGAP25 ARHGAP30 ARHGAP36 ARHGEF10L ARHGEF25 ARHGEF33 ARL14EP ARL4D ARL6 ARMC8 ARMCX4 ARMH3 ARPC1B ARPC5 ARPIN-AP3S2 ARRDC4 ARSD ARSK ARV1 ASAP3 ASB7 ASGR1 ASIP ASPSCR1 ASTN1 ATG2A ATG9A ATM ATP11A ATP13A1 ATP23 ATP6V0A1 ATP6V0D2 ATP6V1A ATP6V1B2 ATP8A1 ATP8B4 ATPSCKMT ATXN7L2 AUP1 AXIN1 AXL AZGP1 AZIN1 AZU1 B3GALNT1 B3GAT1 B3GNT2 B4GALNT3 B4GALNT4 B4GALT2 BAAT BAG5 BAMBI BARX1 BBOX1 BCAS1 BCL2L12 BCL3 BCL6B BCL7A BDKRB2 BEND7 BHLHE41 BICD1 BICDL1 BIRC6 BLOC1S4 BLOC1S5 BLTP3B BLVRB BMAL1 BMP2 BMP7 BORCS5 BORCS6 BORCS8 BPIFB2 BRAF BRD10 BSG BTAF1 BTBD3 BTG2 BTN3A1 BTNL9 BZW1 C10orf62 C10orf67 C11orf24 C11orf42 C11orf91 C12orf75 C15orf61 C18orf32 C19orf81 C19orf84 C1GALT1C1 C1QTNF12 C1QTNF7 C1orf53 C2CD4C C3orf49 C5AR1 C9orf153 C9orf72 CA10 CA11 CA13 CAAP1 CAB39L CACNA1H CACNA2D2 CACNB3 CADPS CADPS2 CALB1 CALCOCO1 CALCOCO2 CALM1 CALN1 CAMLG CAMTA2 CAPN8 CAPN9 CAPS2 CAPZB CARD10 CARF CASP10 CAT CATSPERB CAV2 CAV3 CAVIN1 CBS CC2D1B CCDC122 CCDC136 CCDC144A CCDC146 CCDC169-SOHLH2 CCDC190 CCDC32 CCDC63 CCDC74A CCDC74B CCDC93 CCL15 CCL2 CCN2 CCZ1 CCZ1B CD14 CD1B CD24 CD276 CD300A CD300C CD47 CD59 CD63 CD68 CD82 CD84 CD93 CDC25B CDH12 CDK19 CDK5R1 CDK5RAP3 CDKL1 CDKL3 CDKN1B CEBPA CEBPZ CECR2 CELF2 CEMIP2 CEP295NL CEP95 CERK CERS4 CFAP410 CFAP58 CFAP73 CFAP96 CFB CFDP1 CFH CFHR1 CFP CGRRF1 CHCT1 CHEK1 CHGA CHGB CHI3L1 CHIC1 CHIC2 CHP1 CHPF CHPT1 CHRDL2 CHST7 CIC CIMIP2C CITED4 CKLF CKS1B CKS2 CLCF1 CLCN3 CLCN4 CLDN11 CLDN14 CLDN7 CLDN9 CLEC16A CLINT1 CLIP4 CLN6 CLNK CLOCK CLSTN2 CLTA CLTB CLTC CLTCL1 CLTRN CLUH CMKLR2 CMTM4 CMTM5 CMTM6 CMTR1 CMYA5 CNGA1 CNGB1 CNIH1 CNNM2 CNPY4 CNST CNTF CNTNAP5 COCH COG4 COL12A1 COL14A1 COL1A1 COL22A1 COL25A1 COL26A1 COL4A2 COL4A3 COL4A5 COL5A1 COL6A3 COL7A1 COL8A1 COL9A2 COLEC12 COLGALT1 COLGALT2 COMMD4 COMMD7 COMT COPB1 COPS2 CPE CPEB4 CPLX1 CPLX2 CPM CPQ CPSF2 CPSF4 CRB1 CREB5 CREG1 CREM CROT CRP CRYGA CRYGB CRYGC CRYGD CSF1R CSF2 CSK CSMD1 CSNK1G2 CSRNP1 CST3 CSTF2T CT55 CTAG2 CTDNEP1 CTDP1 CTDSPL CTNS CTSA CTSB CTSC CTSF CTSH CTSK CTSL CTSS CTSZ CTTN CUZD1 CXCL16 CXorf38 CYB561A3 CYB5A CYP27C1 CYP2U1 CYP3A4 CYP3A43 CYP3A5 CYP3A7 CYP3A7-CYP3A51P CYP4B1 CYSRT1 CZIB DAAM2 DAB1 DAB2 DACT3 DAG1 DAP DAPK2 DBF4B DBH DCAF15 DCHS2 DCP1B DCT DCUN1D4 DDX31 DECR2 DEFA5 DENND1A DENND3 DENND4C DENND5A DENND6A DEPP1 DERL3 DESI2 DGAT2 DGKA DGKG DGKH DHRS12 DHRS13 DHRS4 DHRS4L2 DIAPH2 DIDO1 DIO2 DIO3 DIP2C DIPK1B DISP2 DKK3 DKKL1 DLC1 DLG1 DLG2 DLK2 DMPK DMRTA1 DNAJA3 DNAJC13 DNAJC16 DNAJC22 DNAJC5 DNASE1 DNM1L DOLPP1 DOP1A DPP7 DPT DPY19L1 DPYSL4 DRAM2 DRC2 DRC5 DRG2 DTD2 DTWD1 DTX4 DUSP22 DYRK4 DZIP3 E2F5 EAF1 EBF1 EBF3 ECHDC1 ECI2 ECSCR EDA EEA1 EEF1AKMT2 EEF2KMT EEPD1 EFNA5 EFTUD2 EGFL8 EGR3 EIF1AD EIF2B3 EIF4ENIF1 EIF5A2 ELAVL4 ELFN2 ELOC ELOVL3 EML2 EML6 EMP3 ENTPD4 ENTPD8 EPC1 EPGN EPHX4 EPN1 EPN2 EPN3 EPS15 EPS15L1 EPS8L3 ERC1 EREG ERGIC1 ERGIC2 ERI1 ERICH2 ERV3-1 ESPL1 ESPN ESR1 ETV3 EVA1A EVI5 EVL EXOC2 EXOC3L1 EXOC3L2 EXOC6 EXOC7 EXOSC4 EXOSC8 EXTL1 F11 F3 FAAP24 FAF2 FAM110A FAM114A2 FAM177A1 FAM219A FAM220A FAM3B FAM43A FAM78A FAM78B FAM86B1 FAM86B2 FAM89A FANCD2OS FANCL FAR1 FBXL6 FBXO16 FBXO46 FBXW11 FBXW7 FCGR1A FCHO2 FCSK FERMT3 FES FETUB FGD6 FGFR2 FGFRL1 FIG4 FIGN FJX1 FKBP1B FKBP9 FLOT1 FLOT2 FMNL3 FMO4 FNBP1 FNDC11 FOSB FOXI1 FOXJ3 FOXK2 FOXN2 FPGT FPGT-TNNI3K FRAT1 FST FSTL1 FTCDNL1 FTO FUT4 FXYD6-FXYD2 FYCO1 FZD3 FZD7 G2E3 GAA GABARAP GABARAPL1 GABRD GAD1 GAK GAL GAL3ST1 GALNT16 GALNT18 GALNT5 GALNT8 GALNT9 GAPDH GAPT GARNL3 GASK1A GCG GCM1 GCNT3 GCNT7 GCSH GDE1 GDF10 GDF11 GDF6 GDI1 GDNF GFPT2 GFRA2 GGA1 GGT1 GGT7 GIGYF1 GIMAP7 GJA1 GJB3 GLB1 GLB1L2 GLI3 GLIPR1L2 GLIPR2 GLRX2 GLT8D2 GLTPD2 GM2A GNAZ GNG2 GNL1 GNPDA1 GNPDA2 GOLGA6A GOLGA6B GOLGA6C GOLGA6D GOLPH3 GOLT1B GPBP1 GPC6 GPER1 GPHA2 GPR108 GPR137C GPR17 GPR174 GPR180 GPR183 GPR65 GPR87 GPRC5A GPRC5B GPRIN1 GRAMD1B GRB10 GRHL1 GRIPAP1 GRK2 GRK4 GRM1 GRN GSAP GSKIP GSPT1 GSTK1 GSTM2 GTPBP2 GUCY2C GULP1 GUSB GYG1 HACL1 HACL2 HAND2 HAO2 HAPLN1 HAPSTR1 HAVCR1 HBQ1 HCK HCST HDHD2 HDHD3 HEBP1 HECTD4 HEG1 HELLS HEPACAM HEPACAM2 HES4 HEXA HEXIM1 HFM1 HGS HILPDA HIP1 HIP1R HK2 HLA-DMA HLA-DMB HLA-DPA1 HLA-E HMBS HMCN2 HMOX2 HNF1B HOOK2 HOXA2 HP HPGDS HPR HPSE HS3ST1 HS3ST3B1 HSD11B1L HSD11B2 HSD17B11 HSD17B13 HSD17B3 HSD17B4 HSD17B6 HSD3B7 HSDL1 HSPA1A HSPA1B HSPA1L HSPA2 HSPA6 HSPA8 HSPBP1 HTRA3 HYKK ICA1 IDI2 IDO1 IDUA IFI30 IFIT2 IFT38 IGDCC3 IGF2 IGF2R IGFBP3 IGFBP5 IGFBPL1 IGIP IGSF10 IGSF8 IL13RA1 IL13RA2 IL1R1 IL1RAP IL20RB IL27RA IL2RG IL31RA IL33 IL37 IL6 INHA INHBE INKA1 INKA2 INMT INPP5F INSIG1 INSL4 INSR INTS13 IPO9 IQCC IQGAP2 IQSEC1 IQSEC2 IRAG2 IRAK1BP1 IRAK2 IRAK3 IRGQ IRX3 IRX4 ISOC1 IST1 ITCH ITGA7 ITGA9 ITGB7 ITIH1 ITIH4 ITIH5 ITM2A ITM2B ITPKA ITPR1 ITPR3 ITPRIP ITSN2 JAG2 JAGN1 JCAD JKAMP JMJD4 JTB JUP KANSL3 KBTBD4 KCNAB1 KCNC1 KCNF1 KCNG1 KCNH1 KCNIP1 KCNIP2 KCNIP3 KCNIP4 KCNJ15 KCNJ16 KCNK1 KCNQ5 KCNRG KCNT2 KCTD14 KCTD8 KDELR1 KIAA0319 KIAA1210 KIAA1328 KIAA1549L KIAA1614 KIAA1755 KICS2 KIF5C KISS1 KISS1R KITLG KLF15 KLF5 KLF6 KLHL12 KLHL2 KLHL22 KLK8 KLRC3 KLRG1 KNDC1 KPTN KRIT1 KRT222 KRT25 KRT34 L1TD1 L3HYPDH L3MBTL4 LAMA5 LAMB2 LAMB3 LAMP2 LAMP3 LAMTOR1 LAMTOR2 LAMTOR4 LAPTM4A LBH LCMT2 LDAF1 LDHA LDLRAD4 LECT2 LGMN LGSN LHFPL2 LHFPL3 LIG1 LIPA LITAF LIX1 LLGL2 LMBRD1 LMX1A LNP1 LNX2 LOC102724197 LOC102724560 LOXL4 LPAR4 LPCAT1 LPCAT2 LPL LRFN2 LRG1 LRP1 LRP11 LRP1B LRP2 LRP3 LRR1 LRRC15 LRRC17 LRRC24 LRRC37A LRRC37A2 LRRC37A3 LRRC43 LRRD1 LRRK2 LRWD1 LSM14B LSM4 LSM8 LSMEM1 LTK LURAP1 LY96 LYN LYPD1 LYPD3 LZTS3 MAF1 MAK16 MAN1B1 MAN1C1 MAN2B1 MANBA MANSC1 MAP1LC3A MAP1LC3B MAP1LC3B2 MAP3K14 MAP3K15 MAP4K2 MAPDA MAPK8IP3 MARCO MARF1 MARVELD3 MAST1 MATCAP1 MAX MBD1 MBNL3 MBOAT2 MCOLN1 MCUB MDK MED23 MED26 MEF2C MEF2D MEMO1 METAP1D METTL23 METTL6 MEX3C MFNG MFSD8 MGAM2 MGAT4B MGAT4C MGRN1 MIA3 MIB1 MINDY4 MITD1 MKLN1 MMD MMP1 MMP16 MMP19 MMP2 MMP3 MMP7 MMRN2 MNDA MOSPD1 MPLKIP MPO MPPED2 MPV17L MPZL1 MRAP MRAS MREG MS4A3 MS4A6A MS4A6E MSH2 MSH5 MSH6 MSLN MSMP MSS51 MTA3 MTFR2 MTHFSD MTMR2 MTNAP1 MTOR MUC5B MVB12B MVK MYBBP1A MYBPHL MYCBP2 MYCBPAP MYCT1 MYD88 MYEOV MYH15 MYL6B MYLK3 MYLK4 MYMX MYO16 MYOF MYOM3 MYPN MYT1L NACC1 NADK NADSYN1 NALF1 NANOG NANOGP8 NAP1L3 NAXE NBR1 NCLN NDFIP2 NDNF NDP NECAP1 NEGR1 NEIL2 NEK10 NELFCD NELL2 NET1 NEU1 NEU3 NEURL2 NFE2L3 NHERF1 NHLRC1 NIF3L1 NIPBL NISCH NKG7 NKX2-1 NLRC3 NLRP2 NMB NME6 NMRK2 NOL12 NOS1AP NOSTRIN NOX3 NOXA1 NPC1 NPHP1 NPHP4 NPL NR0B1 NR1H2 NRCAM NREP NRG3 NRP2 NRSN2 NSDHL NSMCE1 NSUN7 NTAQ1 NTF3 NTRK1 NTS NUDT5 NUP214 NUP98 NUS1 NXPE3 NXPH3 NYAP1 NYNRIN OAZ1 OIP5 OLFM3 OLFML3 OLR1 OR6C6 ORM1 ORM2 OSBPL5 OSBPL8 OSBPL9 OSTM1 OTUD6A OTX2 OVGP1 OXLD1 OXR1 P3H1 P3H2 P3H4 P4HA1 P4HA2 P4HTM PACRGL PACSIN1 PACSIN2 PADI3 PAG1 PAGE4 PAH PAIP2 PAK2 PAK3 PAPPA2 PAQR4 PAQR5 PARG PARM1 PAX5 PAXIP1 PBLD PBX4 PBXIP1 PCBP3 PCDH10 PCDH17 PCDH20 PCDHA11 PCDHA6 PCDHAC1 PCDHB14 PCDHB16 PCDHB3 PCDHB5 PCDHGA1 PCDHGA10 PCDHGA11 PCDHGA12 PCDHGA2 PCDHGA3 PCDHGA4 PCDHGA5 PCDHGA6 PCDHGA7 PCDHGA8 PCDHGA9 PCDHGB1 PCDHGB2 PCDHGB3 PCDHGB4 PCDHGB5 PCDHGB6 PCDHGB7 PCDHGC4 PCDHGC5 PCED1B PCOLCE PCP2 PCSK1N PCSK2 PDCD11 PDCD6IP PDE6G PDE6H PDGFB PDGFD PDGFRB PDXDC1 PDZK1 PECR PEF1 PELI3 PEMT PEX1 PEX11B PEX13 PEX14 PEX19 PEX2 PEX3 PEX6 PEX7 PFAS PGBD2 PGLYRP1 PGLYRP4 PHF14 PHGR1 PHKA1 PHOSPHO2 PI15 PICALM PIGP PIGQ PIK3C2A PIK3CB PIK3CD PIK3R3 PIK3R4 PIKFYVE PINLYP PIP5K1B PITPNA PITPNB PITPNM1 PITPNM2 PKN3 PLA2G15 PLA2G4A PLA2G4F PLAGL1 PLCG2 PLCH1 PLD5 PLEK2 PLEKHA6 PLEKHM1 PLEKHM3 PLEKHS1 PLIN1 PLIN2 PLIN3 PLIN4 PLIN5 PLOD1 PLPP5 PLPP6 PLPP7 PLSCR2 PLXNA3 PMAIP1 PMEPA1 PMF1 PMF1-BGLAP PNPLA2 PODXL PODXL2 POGLUT3 POLB POLE2 POLR3H POP7 POR PORCN POU2AF2 POU2F1 POU2F2 PPA1 PPARG PPFIA3 PPIP5K2 PPM1J PPM1N PPOX PPP1R11 PPP1R15A PPP1R21 PPP1R3D PPP1R3F PPP3CC PPP5C PPP6R2 PPT1 PPT2 PRAF2 PRCP PRDM10 PREX1 PRICKLE2 PRIM1 PRKCE PRKG1 PRNP PRODH PRPS1 PRPS1L1 PRPS2 PRR15 PRR22 PRR9 PRRC1 PRRG1 PRRT4 PRSS1 PRSS2 PRSS27 PRSS3 PRTG PRTN3 PRX PSAP PSD3 PSMA4 PSMB10 PSMB8 PSMD6 PSME3IP1 PTAFR PTGR2 PTGR3 PTGS1 PTK2 PTPN22 PTPN23 PTPN9 PTPRA PTPRB PTPRC PTPRD PTPRK PTPRN2 PTPRZ1 PUSL1 PVR PXMP4 QPRT QRICH2 QRSL1 QSOX1 QTGAL RAB11A RAB11B RAB11FIP1 RAB11FIP2 RAB11FIP3 RAB11FIP5 RAB12 RAB14 RAB15 RAB20 RAB26 RAB29 RAB30 RAB33A RAB36 RAB3D RAB40A RAB40AL RAB40B RAB40C RAB5A RAB5B RAB5C RAB7A RAB8B RABEP1 RABEP2 RABGGTB RABL2A RABL2B RAD1 RAD51C RAET1G RALBP1 RALY RAMP2 RANBP2 RANBP6 RANGAP1 RAPGEF1 RASA2 RASA4 RASA4B RASGEF1B RASL10B RASSF10 RBMS3 RBP5 RBSN RC3H2 RCHY1 RCN3 RCOR2 RDH10 RDH5 RELL2 RELN REPS1 REX1BD RFC3 RFFL RFT1 RFX1 RFX3 RGL1 RGPD1 RGPD2 RGPD3 RGPD4 RGPD5 RGPD6 RGPD8 RGS14 RGS17 RGS6 RGS9 RHBDF1 RHOBTB3 RHOH RHOQ RIMBP3 RIMBP3B RIMBP3C RINL RLIG1 RNASE1 RND1 RNF121 RNF13 RNF135 RNF144A RNF149 RNF151 RNF157 RNF167 RNF182 RNF26 RNF39 ROBO3 ROS1 RP9 RPIA RPL11 RPL7A RPRD2 RPS12 RPS6KC1 RPTOR RRAGA RRAGB RRAGC RRAGD RRAS RRP12 RSBN1 RSKR RSPH3 RSPO1 RSU1 RTCB RUBCN RUFY1 RUMY1 RUMY2 RUMY3 RUMY4 RUNDC3A RUNDC3B RUNX1 RUNX3 RUSF1 RWDD2A RYR1 RYR3 S100B S1PR1 SAFB2 SALL2 SAMD11 SAMD5 SAMD9 SAPCD1 SARM1 SARS2 SAYSD1 SBSN SBSPON SCAMP1 SCAMP2 SCAMP3 SCAMP4 SCARB1 SCCPDH SCG2 SCG3 SCGB2A1 SCN8A SCP2 SCRN3 SDF2 SEC13 SEC23A SEC23B SEC23IP SEC24A SEC24B SEC24C SEC24D SEC31A SEC31B SEMA3A SEMA3E SEMA4B SEMA4G SEMA7A SENP8 SEPSECS SERINC5 SERPINA1 SERPINB5 SERPIND1 SERTM1 SET SETDB1 SETSIP SEZ6L SGCE SGK3 SH3BGRL SH3BP5L SH3RF1 SHANK2 SHISA2 SHISA3 SHISA9 SHISAL1 SHLD1 SHOC1 SHOX SHROOM1 SHROOM4 SIAH2 SIGLEC14 SIGLEC7 SIK1 SIK2 SIKE1 SIRPB1 SLA2 SLAMF7 SLC12A1 SLC12A2 SLC12A4 SLC12A6 SLC15A3 SLC16A10 SLC16A6 SLC18A2 SLC22A23 SLC22A3 SLC23A2 SLC25A17 SLC25A25 SLC25A35 SLC26A11 SLC26A2 SLC27A4 SLC29A3 SLC2A10 SLC2A8 SLC30A1 SLC30A2 SLC30A3 SLC33A2 SLC35B1 SLC35B2 SLC35D4 SLC35F6 SLC38A2 SLC38A5 SLC38A9 SLC39A3 SLC39A5 SLC43A1 SLC43A3 SLC44A2 SLC45A3 SLC48A1 SLC49A4 SLC4A11 SLC4A1AP SLC51B SLC66A1 SLC6A11 SLC6A12 SLC6A14 SLC6A15 SLC6A3 SLC6A4 SLC71A1 SLC7A11 SLC7A14 SLC7A5 SLC7A6 SLC9A6 SLC9A7 SLCO5A1 SLF2 SLFN5 SLX9 SMARCA1 SMARCA2 SMARCD1 SMIM17 SMIM3 SMIM5 SMIM8 SMOX SMPD2 SMU1 SMURF1 SMYD4 SNAP25 SNRK SNX1 SNX14 SNX15 SNX16 SNX17 SNX2 SNX21 SNX22 SNX24 SNX25 SNX5 SNX6 SNX8 SOBP SOHLH2 SOS2 SOSTDC1 SOX15 SP2 SPA17 SPACDR SPANXA1 SPANXA2 SPANXB1 SPANXC SPANXD SPANXN4 SPARC SPATA21 SPATA33 SPATA6 SPATC1L SPCS1 SPECC1 SPEG SPG21 SPINK4 SPINK5 SPINK9 SPIRE2 SPNS1 SPOCK1 SPON2 SPOPL SPPL2A SPPL3 SPRYD3 SPRYD7 SPTAN1 SQLE SQSTM1 SREBF2 SRR ST14 ST3GAL2 ST3GAL5 ST6GALNAC5 STAM STAM2 STAP1 STARD3 STARD3NL STARD5 STEAP2 STK11IP STK39 STMN2 STMN4 STOM STPG3 STT3A STX12 STX16 STX1A STX1B STX2 STX3 STX7 SULT2B1 SUMF2 SUSD4 SUSD5 SV2C SYBU SYCE1 SYK SYNC SYNCRIP SYNDIG1 SYNPO2 SYT10 SYT13 SYT14 SYT4 SYT6 SYTL3 SYTL4 SZT2 TAC3 TACC3 TACSTD2 TAMALIN TAOK1 TAPT1 TASL TAX1BP3 TBC1D14 TBC1D22A TBC1D3 TBC1D3B TBC1D3C TBC1D3D TBC1D3E TBC1D3F TBC1D3G TBC1D3H TBC1D3I TBC1D3K TBC1D3L TBC1D5 TBK1 TBX4 TCEA3 TCEANC2 TCTN2 TDRD10 TDRD6 TDRP TECPR1 TEP1 TESMIN TET3 TEX14 TEX38 TFAP2D TFDP2 TFG TFRC TGFA TGFB3 TGFBR3L TGFBRAP1 TGM1 THAP7 THBS3 THBS4 THOC3 TIAL1 TIGD6 TIPE2 TIPRL TLCD2 TLCD5 TLL1 TM2D1 TM2D2 TM4SF18 TM7SF2 TM9SF3 TMBIM1 TMC4 TMC7 TMCC3 TMED2 TMED8 TMEM102 TMEM106B TMEM108 TMEM121B TMEM123 TMEM131 TMEM131L TMEM135 TMEM145 TMEM164 TMEM167A TMEM178A TMEM178B TMEM181 TMEM182 TMEM184C TMEM192 TMEM198 TMEM209 TMEM215 TMEM231 TMEM234 TMEM248 TMEM25 TMEM256 TMEM263 TMEM267 TMEM270 TMEM35A TMEM39A TMEM39B TMEM41B TMEM45A TMEM54 TMEM63A TMEM68 TMEM87B TMEM8B TMEM9 TMIE TMSB4X TMT1A TMT1B TMTC4 TMUB2 TNFSF12 TNFSF12-TNFSF13 TNFSF13B TNFSF4 TNNC2 TNNI3 TNPO3 TNRC6A TOB1 TOMM34 TOR1A TOX4 TP53I3 TPD52L2 TPI1 TPK1 TPRA1 TPRG1L TRA2A TRAF3IP2 TRAF3IP3 TRAF7 TRAK2 TRAPPC11 TRAPPC14 TRAPPC2 TRAPPC2B TRAPPC2L TRAPPC3L TRAPPC5 TRAPPC9 TRIM17 TRIM33 TRIM44 TRIM51 TRIM62 TRIM65 TRIM7 TRIM72 TRIM8 TRIO TRIP10 TRO TRPC1 TRPM3 TRPM7 TRUB1 TSGA13 TSLIG3A TSLIG3B TSLP TSPAN1 TSPAN11 TSPAN12 TSPAN14 TSPAN15 TSPAN8 TSPO TTC33 TTC9B TTI1 TTL TTLL6 TUFT1 TUSC1 TUSC2 TVP23A TXK TXNRD2 TYR TYRP1 UBA5 UBA7 UBAP1 UBE2A UBE2B UBIAD1 UBR1 UBTD1 UCN2 UGT3A1 ULBP2 ULBP3 UNC13B UNC13D UNC80 UPF3A UPP2 UPRT URM1 USF2 USP18 USP27X USP40 USP47 USP6 USP9X USP9Y UTP3 VAC14 VAMP7 VAV2 VBP1 VCAN VDAC1 VGF VLDLR VMA22 VN1R1 VPS13D VPS26A VPS29 VPS35 VPS36 VPS37A VPS37C VPS37D VPS4B VPS51 VPS53 VRK3 VSIG1 VSTM1 VSTM4 VTA1 VTI1A VTI1B VTN VWA8 VWCE WASHC1 WASHC2A WASHC2C WASHC3 WBP4 WDFY2 WDR24 WDR38 WDR48 WDR54 WDR72 WDR81 WDR83 WDTC1 WNK3 WNT2 WNT2B WNT3 WNT3A WNT4 WNT5B XAB2 XAGE5 XK XKR4 XPO1 XRCC2 YBX1 YIF1A YIF1B YIPF4 YIPF5 YIPF6 YJU2B YY1 ZBTB39 ZC3H10 ZC3H12B ZC4H2 ZCCHC18 ZCCHC3 ZDHHC13 ZDHHC17 ZDHHC20 ZDHHC24 ZFAND3 ZFP37 ZFP90 ZFPM1 ZFYVE16 ZFYVE27 ZFYVE9 ZG16B ZGLP1 ZIC5 ZMYND19 ZNF10 ZNF132 ZNF133 ZNF143 ZNF169 ZNF213 ZNF215 ZNF229 ZNF232 ZNF266 ZNF302 ZNF326 ZNF33A ZNF33B ZNF341 ZNF365 ZNF37A ZNF442 ZNF469 ZNF511 ZNF511-PRAP1 ZNF526 ZNF530 ZNF540 ZNF550 ZNF563 ZNF569 ZNF574 ZNF586 ZNF605 ZNF613 ZNF614 ZNF624 ZNF626 ZNF638 ZNF644 ZNF691 ZNF768 ZNF813 ZNF891 ZNHIT6 ZNRF2 ZPR1 ZSWIM3
